Paper: PMC11736929
Gene lists read by software from the paper's tables and supplementary files (Rummagene). Names were converted to human gene symbols, whatever the organism studied; row order is not kept.

Column: SC-016-D4SC06354F-s001.pdf-16-Table_for_Bond_Lengths_Å
Genes (9): C6, C3, NUCLEOLIN, BBS9, TBL1XR1, C4A, C5, CKLF, C2
